Paper: PMC7851499
Gene lists read by software from the paper's tables and supplementary files (Rummagene). Names were converted to human gene symbols, whatever the organism studied; row order is not kept.

Column: main.nxml--Gene_symbol
Caption: gliospheres have shown the same pattern as depicted in Figures 4B and 4C and **Table 5**  Upregulated and downregulated differentially expressed genes in treated gliospheres with conditioned media of WJ-MSCs (WJT) and BM-MSCs (BMT) in comparison to gliospheres (control) using a human cancer stem cell arrayFold regulationFOXP1CXCL8PLAURNANOGABCG2DKK1ID1KITLGEPCAMLIN28BJAG1POU5F1
Genes (12): ABCG2, KITLG, CXCL8, POU5F1, NANOG, EPCAM, DKK1, PLAUR, JAG1, FOXP1, ID1, LIN28B
